Paper: PMC6785781
Source: Rummagene, which extracts columns of genes from supplementary tables. Genes are given as human symbols even where the study used another organism, and not in the table's order.

Column: iovs-60-12-35_s01.xlsx-Table_S2-Supplementary_Table_S2_Gene_list_for_OxPhos_signatures
Caption: (CLIMA) version 0.1.200808 (http://bioinformatics.istge.it/clima/). The STR profiles matched known DNA fingerprints or were unique (**Supplementary Table S1**)  Click here for additional data file
Genes (200): ABCB7, ACAA1, ACAA2, ACADM, ACADSB, ACADVL, ACAT1, ACO2, AFG3L2, AIFM1, ALAS1, ALDH6A1, ATP1B1, ATP5F1A, ATP5F1B, ATP5F1C, ATP5F1D, ATP5F1E, ATP5MC1, ATP5MC2, ATP5MC3, ATP5ME, ATP5MF, ATP5MG, ATP5PB, ATP5PD, ATP5PF, ATP5PO, ATP6AP1, ATP6V0B, ATP6V0C, ATP6V0E1, ATP6V1C1, ATP6V1D, ATP6V1E1, ATP6V1F, ATP6V1G1, ATP6V1H, BAX, BCKDHA, BDH2, CASP7, COX10, COX11, COX15, COX17, COX4I1, COX5A, COX5B, COX6A1, COX6B1, COX6C, COX7A2, COX7A2L, COX7B, COX7C, COX8A, COXFA4, CPT1A, CS, CYB5A, CYB5R3, CYC1, CYCS, DECR1, DLAT, DLD, DLST, ECH1, ECHS1, ECI1, ETFA, ETFB, ETFDH, FDX1, FH, FXN, GLUD1, GOT2, GPI, GPX4, GRPEL1, HADHA, HADHB, HCCS, HSD17B10, HSPA9, HTRA2, IDH1, IDH2, IDH3A, IDH3B, IDH3G, IMMT, ISCA1, ISCU, LDHA, LDHB, LRPPRC, MAOB, MDH1, MDH2, MFN2, MGST3, MPC1, MRPL11, MRPL15, MRPL34, MRPL35, MRPS11, MRPS12, MRPS15, MRPS22, MRPS30, MTRF1, MTRR, MTX2, NDUFA1, NDUFA2, NDUFA3, NDUFA5, NDUFA6, NDUFA7, NDUFA8, NDUFA9, NDUFAB1, NDUFB1, NDUFB2, NDUFB3, NDUFB4, NDUFB5, NDUFB6, NDUFB7, NDUFB8, NDUFC1, NDUFC2, NDUFS1, NDUFS2, NDUFS3, NDUFS4, NDUFS6, NDUFS7, NDUFS8, NDUFV1, NDUFV2, NNT, NQO2, OAT, OGDH, OPA1, OXA1L, PDHA1, PDHB, PDHX, PDK4, PDP1, PHB2, PHYH, PMPCA, POLR2F, POR, PRDX3, RETSAT, RHOT1, RHOT2, SDHA, SDHB, SDHC, SDHD, SLC25A11, SLC25A12, SLC25A20, SLC25A3, SLC25A4, SLC25A5, SLC25A6, SUCLA2, SUCLG1, SUPV3L1, SURF1, TCIRG1, TIMM10, TIMM13, TIMM17A, TIMM50, TIMM8B, TIMM9, TOMM22, TOMM70, UQCR10, UQCR11, UQCRB, UQCRC1, UQCRC2, UQCRFS1, UQCRH, UQCRQ, VDAC1, VDAC2, VDAC3

Column: iovs-60-12-35_s01.xlsx-Table_S2-Unnamed_1
Caption: (CLIMA) version 0.1.200808 (http://bioinformatics.istge.it/clima/). The STR profiles matched known DNA fingerprints or were unique (**Supplementary Table S1**)  Click here for additional data file
Genes (112): ACO2, ATP5F1C, ATP5F1D, ATP5F1E, ATP5MC1, ATP5MC2, ATP5MC3, ATP5ME, ATP5MF, ATP5MG, ATP5PD, ATP5PF, ATP5PO, COX17, COX4I1, COX5A, COX5B, COX6A1, COX6B1, COX6C, COX7A2, COX7B, COX7C, COX8A, COXFA4, CYC1, DLD, FH, IDH2, IDH3A, IDH3B, KGD4, MDH1, MDH2, MRPL12, MRPL14, MRPL2, MRPL21, MRPL22, MRPL23, MRPL24, MRPL27, MRPL28, MRPL34, MRPL36, MRPL38, MRPL40, MRPL41, MRPL43, MRPL47, MRPL51, MRPL52, MRPL53, MRPL54, MRPS11, MRPS12, MRPS15, MRPS16, MRPS24, MRPS25, MRPS33, MRPS34, MRPS5, MRPS7, NDUFA1, NDUFA11, NDUFA12, NDUFA13, NDUFA2, NDUFA3, NDUFA6, NDUFA7, NDUFA8, NDUFA9, NDUFAB1, NDUFB10, NDUFB11, NDUFB2, NDUFB3, NDUFB4, NDUFB5, NDUFB6, NDUFB7, NDUFB8, NDUFB9, NDUFC1, NDUFC2, NDUFS3, NDUFS4, NDUFS5, NDUFS6, NDUFS7, NDUFS8, NDUFV1, NDUFV2, PAM16, SDHAF1, SUCLG1, SUCLG2, TIMM10, TIMM13, TIMM17B, TIMM50, TIMM8B, UQCR10, UQCR11, UQCRB, UQCRC1, UQCRFS1, UQCRH, UQCRHL, UQCRQ

Column: iovs-60-12-35_s01.xlsx-Table_S5-Supplementary_Table_S5_The_loweset_expressed_genes_associated_with_M3_status
Caption: (CLIMA) version 0.1.200808 (http://bioinformatics.istge.it/clima/). The STR profiles matched known DNA fingerprints or were unique (**Supplementary Table S1**)  Click here for additional data file
Genes (15): BAP1, BRPF1, EIF1B, FBXO17, OGG1, PRKCD, RAB7A, RAF1, ROPN1B, SLC25A26, SLC41A3, SUGCT, TATDN2, TMEM41A, ZNF835
